Gene lists read by software from the paper's tables and supplementary files (Rummagene). Names were converted to human gene symbols, whatever the organism studied; row order is not kept.

Genes (10): CYP2C19 CYP2C9 CYP2D6 CYP2J2 CYP3A4 UGT1A1 UGT1A3 UGT1A6 UGT2B15 UGT2B7
Column: dmd.119.089656.nxml--Unnamed_0
Caption: **Table 1**  Expression levels of enzymes (P450 and UGT) with known involvement in drug metabolism in human intestineProtein expression is represented by the mean, the S.D. of the mean, the %CV, and the range (min-max). Protein abundance is reported in picomoles per milligram of total mucosal proteinMean ± S.D. (%CV) and Range (min-max)CYP2C9CYP2C19CYP2D6CYP2J2CYP3A4UGT1A1UGT1A3UGT1A6UGT2B7UGT2B15

Paper: PMC7076527
